Paper: PMC10994465
Gene lists read by software from the paper's tables and supplementary files (Rummagene). Names were converted to human gene symbols, whatever the organism studied; row order is not kept.

Column: medi-103-e37590.nxml-Table_2-The_m5C_regulators
Genes (12): ALYREF DNMT1 DNMT3A DNMT3B NOP2 NSUN2 NSUN3 NSUN4 NSUN6 NSUN7 TET2 TRDMT1
